Paper: PMC12037019
Gene lists read by software from the paper's tables and supplementary files (Rummagene). Names were converted to human gene symbols, whatever the organism studied; row order is not kept.

Column: pnas.2417586122.sapp.pdf-1-Unnamed_3
Genes (37): ACTA1, ACTB, ALB, ATP5F1A, BAG6, CCT3, DARS1, DSC1, DSG1, EEF1A1, EPRS1, GTF2I, HNRNPH1, HNRNPM, HSP90AA1, HSP90AB1, HSPA5, HSPB1, IRS4, JUP, KPNA2, LDHB, NPM1, PCMT1, PKM, PSMD2, RPS3, RPS4X, S100A9, SERPINB3, SERPINB4, SFN, SLC25A5, SLC25A6, SNX10, TUBB2A, TUBB4A

Column: pnas.2417586122.sapp.pdf-2-RPL4
Genes (36): ANXA2, ATP5F1B, CCT2, CCT4, CCT6A, DDX20, DDX3X, DHX9, ENO1, GAPDH, GRN, HNRNPA1L2, HNRNPK, HNRNPU, IARS1, IGF2BP1, LDHA, PCBP1, PCBP2, PHGDH, PPP2R1A, PSMA5, PSMA6, PSMB5, PSMC2, PSMD3, RPL17, RPL8, RPLP0, RPS2, RPS8, RPS9, TCP1, UBA52, VCP, YBX1

Column: pnas.2417586122.sapp.pdf-3-ATP1A1
Genes (36): ANXA1, C1QBP, CCT7, CCT8, CTPS1, EEF1B2, EEF1D, EIF3B, EIF3I, FBXO22, GET4, GSTP1, HDLBP, HNRNPF, HSPD1, ILF2, P4HB, PABPC1, PARP1, PSMA4, PSMC4, PSMC5, QARS1, RACK1, RAN, RPL10A, RPL18, RPL5, RPL6, RPS16, SLC25A3, STAT1, TGM1, TUBAL3, YWHAE, YWHAZ

Column: pnas.2417586122.sapp.pdf-4-NIPSNAP1
Genes (38): AIFM1, ATP5F1C, CANX, CCT5, CSDE1, DDX5, EIF3E, FLG2, GSDMA, H4C16, HNRNPA2B1, HNRNPA3, KPNB1, LARS1, LGALS7B, LMNA, PHB1, PSMC3, PSMD11, RARS1, RBBP4, RBBP7, RPL13, RPL15, RPL19, RPL23A, RPL24, RPL3, RPL7, RPL7A, RPS18, RPS20, RPS3A, SERPINB12, SSB, TGM3, TUBA4B, YWHAQ

Column: pnas.2417586122.sapp.pdf-5-RPSA
Genes (36): ALOX12B, COPA, EIF3D, EIF3G, EIF3L, FASN, FBXW11, FHL1, GEMIN4, HACD3, IGLL5, MAD2L1, MTHFD1, MYL6, NME1, PHB2, PPIA, PSMA7, PSMB2, PSMC1, RNH1, RPL11, RPL13A, RPS13, RPS14, RPS25, RPS5, RPS6, SERPINH1, SLC25A11, TPM3, TRAFD1, UBXN1, XPO1, YBX3, YWHAB

Column: pnas.2417586122.sapp.pdf-6-PABPC4
Genes (38): ABCF1, ADRM1, AGK, ARCN1, ARF4, CAPZA1, COPB1, EXOSC8, FAF2, GNA12, GPI, HNRNPC, HSPA4, HSPH1, ILF3, IPO4, IPO5, NAP1L1, PGK1, PLS3, POLR3A, PSMA2, PSMD14, RPL12, RPL21, RPL27, RPL29, RPLP2, RPS11, RPS7, S100A8, SLC16A1, SND1, STK25, TARDBP, TARS1, TRAP1, TXN

Column: pnas.2417586122.sapp.pdf-7-VPS18
Genes (36): ACTR1A, AHCY, AHSG, ALDOA, AP1B1, AP3D1, CSE1L, DDX21, DNAAF5, DPM1, EIF2S1, EIF3CL, GLRX3, HNRNPR, HSD17B12, IMPDH2, NOP2, PPP1CA, PRDX1, PSMB6, PSMD1, PSMD7, PSMD8, RCN2, RPL18A, RPL27A, RPL34, RPLP1, SF3B2, SMC2, SQSTM1, SRP14, TBC1D15, TECR, TRIM28, ZC3HAV1

Column: pnas.2417586122.sapp.pdf-8-ELOB
Genes (37): CAPN2, COPG1, CYP51A1, DCD, DDB1, DDX6, DNAJA2, H1-3, H3-3B, HNRNPA0, IMMT, LMNB1, LUC7L2, MAGED2, MMS19, PAICS, PDIA3, PRDX2, PRIM2, PYCR3, RDX, RPL23, RPL26, RPL31, RPL35, RPS10, RUVBL1, SF3B3, SFXN1, SLC25A12, SMC4, SNRPB, SPART, SPRR2E, TNPO3, TUFM, U2AF2

Column: pnas.2417586122.sapp.pdf-9-XPNPEP3
Genes (36): AP1M1, BLMH, CAD, CAT, CBR1, CDSN, CNTNAP4, CSTA, DIS3, DNAJA1, EIF3H, EIF4H, GDI2, GEMIN2, HPRT1, LSM4, MAGEB17, MYH14, PGAM4, PHKB, PRPS1L1, PSMA1, PSMB1, RAB10, RPL10, RPL28, RPN1, RPN2, SAMHD1, SEC23A, SFPQ, SKP1, SRSF1, U2AF1L4, WDR77, XRCC5

Column: pnas.2417586122.sapp.pdf-10-AMOT
Genes (38): ACLY, ATXN10, CALU, CBLN4, CDK1, CORO1C, DDX10, EIF4G2, EIF5AL1, FDPS, GIGYF2, GIPC1, H2AC20, H2BC21, HADHA, HNRNPAB, LRRC59, MCM7, NSUN2, PDCD2L, PDIA6, POLR2B, PRPF19, PSMA3, PSMC6, PSMD10, RAB15, RAPGEF6, RCN1, RPL35A, RPS15A, RPS24, RPS26, SEPTIN7, SETX, STRAP, UBL4A, VAC14

Column: pnas.2417586122.sapp.pdf-11-PFN1
Genes (34): ACTR2, AGPAT1, AZGP1, BTN3A1, BUB3, CALR, CELSR1, DNAJB1, ECD, GMPS, GRPEL1, HADHB, HMGCS1, HNRNPD, MATR3, MEX3D, MSH6, MTA2, NAT10, NCCRP1, NONO, NUP93, PCMTD2, PSMD12, PTGES3, RNF113A, RPS23, SMN2, SNRPD2, TIMM50, TMEM33, TOM1, TPP1, UBA1
